Paper: PMC5405549
Source: Rummagene, which extracts columns of genes from supplementary tables. Genes are given as human symbols even where the study used another organism, and not in the table's order.

Column: 12933_2017_Article_539.nxml--Model; 12933_2017_539_MOESM1_ESM.docx-1-Unnamed_0; 12933_2017_539_MOESM1_ESM.docx-2-Unnamed_0; 12933_2017_539_MOESM1_ESM.docx-4-Unnamed_0
Caption: -3, -10 and lnTIMP-1 were significantly and inversely associated with eGFR at baseline (Table **4**)  Associations between plasma lnMMP-1, -2, -3, -9 and -10 and lnTIMP-1 and estimated glomerular filtration rate, urinary albumin excretion, low-grade inflammation and endothelial dysfunctionβMMP-112MMP-2MMP-3MMP-9MMP-10TIMP-1
Genes (5): TIMP1 MMP3 MMP10 MMP2 MMP9
